Gene lists read by software from the paper's tables and supplementary files (Rummagene). Names were converted to human gene symbols, whatever the organism studied; row order is not kept.

Genes (727): ELAVL4 TCTN1 CYP4F2 GSDMD ABHD15 ANO9 KIAA0930 SPATA21 PARD3 LAD1 DCC KLHL3 SIPA1L2 RNF213 NDUFAF5 ZZEF1 SEPSECS SWI5 RPE ADGRL3 FDFT1 CMTM7 TMIGD2 PADI1 VEGFA IHO1 MYO9B FAM149A CCDC69 NELFA UBD USH2A EPB41L3 HMOX1 SRD5A2 WDR93 ZNF347 GCFC2 DMRTB1 SLC38A9 OGG1 INTS1 SNX19 ENOSF1 PLA2G7 LMTK1 FAT3 GASK1A LAIR2 OR4L1 PCCA BCR IBTK EYS FAM161B BMAL2 GUK1 ZC3H4 CIP2A KIAA0040 TMEM130 SUSD2 INTS14 CARS1 XPA SPIB IFI44L SNX21 HOXA10 SLC8A3 FANCM ERC1 WNK1 GARIN4 DYNC2H1 GDF6 MCM7 LRP2 ABAT RHPN2 TRANK1 SPEG EP400 GPR75 SPATC1 TONSL EHD3 MYH6 TIMELESS PDE3B EMC10 CHRNA10 THSD1 HACL1 GCN1 SCRN3 PITPNM3 CCNB1 COL6A6 SAGE1 LBX2 NBEAL1 FNBP1 KRTAP4-8 PRSS12 MTG2 SLC16A7 IFT54 TNFAIP8 ZNF148 WDR97 NBPF1 PDCD6IP TBX18 MRGPRX3 KRTAP9-4 CRTAC1 WFIKKN1 LMBR1L ACSF3 FBN3 TTC6 SAMD4B PRKDC CAND2 EDDM3B ZNF600 NTSR1 CACNA2D2 TBC1D16 SEMA6D LEF1 TPRA1 PHRF1 BCAN MYH7B POU1F1 TDRP EML4 KIF17 ZNF20 NR1D2 DSG2 LGALS8 HMCN1 AOC1 STAB1 BFSP2 PAX4 SSTR3 ITPKB ADGRD1 AKAP9 FREM3 CDC25B CDKN2B CCRL2 RYR2 OR14C36 NFATC3 NME8 TRRAP YTHDC2 AMIGO3 SLCO1B1 LOC102724197 DNASE2B COQ8A ALPI OR5AS1 INTS13 FSD2 ATAD3A WDR6 DNAH10 MCM3AP GRXCR1 TRAFD1 SERINC5 ZSCAN30 AQP1 SLFN14 OR52A5 BAG5 TBCK UBA2 SDK2 SEMA4D KPTN RASGRF1 ASXL2 TYRP1 TRIOBP NOD1 KCNH5 SPTB OSBPL3 RP1L1 SRPK3 MST1R PCSK1 SPRR3 DCST1 AFF1 UNC5C RALGAPA2 SCN7A DNASE2 GFPT2 NDUFB10 ITGB1 EPG5 ATP2A3 STS LGI3 ECM1 EFCAB6 SPON1 HAL SARS2 ZNF419 NOD2 TARS3 CD38 ZNF264 EFEMP2 NUP205 FAM216B ZNF19 PLEK JAKMIP1 MUC17 DLG2 UTP4 UGT2B28 CRYAB R3HDM1 PPL POLE EIF2AK4 CSMD2 ABCA2 NTAQ1 CATSPERB DDA1 MGMT RFC1 KRTAP4-3 MYO18A RBMS2 MAN2B2 KIAA1586 RPAP3 TEX2 ZC2HC1C L3MBTL4 HERC2 VWA3B PIDD1 UBAP1 RNF186 FNIP1 FCN1 MFHAS1 LRRK2 UTRN RUFY4 LTK COL17A1 DERL3 LPP SH3TC1 JSRP1 ST8SIA2 LCTL HRH3 SCN10A VIPR1 FRMPD4 SON SFTPD RANBP17 AP4B1 CDH23 FCGRT ADGRV1 ZNF385C P3H3 FAM13C RTN1 GINS4 SCN8A DRAM2 ASB6 TNFRSF1B ZDHHC23 KIF7 C1orf167 SLC24A2 ODR4 DAGLA KIAA0825 OVOL1 POTEH PAWR KIR2DL1 UBE4A ANTXRL HERC4 RC3H1 ACO1 SGSM2 SYT5 TSNARE1 ANKRD28 SPHKAP BIRC7 MSRB3 RAD51D TMEM267 GSTA2 FGF20 ITFG1 ARFGAP1 HYDIN CES2 AR UBXN6 TTLL4 CHAC2 RNF152 DCT TCP11L1 ITGB6 SPICE1 CALCOCO2 PDPR CDCA2 UNC79 IDO2 FHOD3 IP6K3 TNRC6C IL22RA1 GGTLC2 CAPN5 KCNJ10 TMEM79 DPT COL5A1 KDM4C RAPGEF5 VPS13B CHD6 LAMB4 DUOX2 OBSCN KIF26B RPUSD1 ELFN2 DNAH8 N4BP3 ATM TTC21A NKTR DTWD2 NCAPD2 TOR3A ACAP2 SORL1 PML SIM1 PWWP2B MEIOSIN PCDHGA3 MYCN PRR14L TRIM40 ART1 POM121 TESK2 PLEKHH3 ANKEF1 MMP19 SLC22A9 SELENOO SRCAP TAF3 KMT2B ZBED8 PCDHB12 GRPEL2 PLD2 TMCO1 DENND6A LMO7 FBN1 ASIC3 UNC13D FANCA MB21D2 PRUNE2 ETV6 FCF1 SENP7 C8orf33 OR10P1 OXA1L PRAG1 PRR23C ARNT PSG1 KANK2 MROH5 BMP1 ACAP1 ZNF354A SYN2 NOXO1 SMYD5 PDF VPREB3 ESR2 PIEZO2 STEAP1B ALMS1 NOMO1 BRD1 FAM241B CCBE1 CHL1 IGFN1 CFAP65 HOOK2 MYO1F SLC25A44 WT1 CIITA WDFY4 PCDHGA2 COL10A1 TNIK ENKD1 TEP1 CSRNP3 SERINC3 USP34 AHNAK SEMA3F KRT36 ZNF154 TMEM127 CD2AP TTN NOX3 ADAMTS16 TRERF1 C1orf116 TRPC1 INTS6 USP53 ARHGAP11B ELAC1 PTGS1 FAM174B TG NRXN3 PKD1L3 OMG UNC80 FOXA2 COLGALT1 PCDH15 SAFB2 LGALS3 ATP13A1 RIMS2 LAMC3 ERMAP MYH15 KMT2D CCNYL1 HEG1 SLC35G6 RPTN ZNF778 NHLRC4 ZFTRAF1 TRAP1 CEP192 PSG3 PARP10 SLC26A3 AHRR MICALL1 HSD17B3 REC8 ODAD2 CEP350 VAV2 MSANTD1 TMEM94 DNAH1 RPL28 BCHE SPIRE2 TIE1 NOS1 KCNT2 PISD ARHGAP33 ELFN1 MASP2 PNPLA2 KMT2E GLDC RNF20 EPS8L3 DMD RNPEPL1 FIGNL2 FAABTP ATG101 SASH1 PFKL PLEKHM2 TPI1 ZNF141 RELCH ANAPC1 ZNF768 PPARGC1B TOP2B MYH9 AHNAK2 RYK NFIC TBC1D28 PTCH1 DNAH7 SEMA7A TAL1 MC1R COQ10A BMS1 KNTC1 CFAP46 WASHC4 PRKAA2 TRIM29 NWD1 MYO15A MATN4 FAM186A MATN2 BTBD3 ATP13A5 FASTK MAPK4 ALPK3 ZNF808 GREB1 CDH16 PHLDB1 MYH2 MTO1 MUC4 POMT2 TAAR8 NHSL1 FRAS1 RSPRY1 OBSL1 ZNF850 FCRL3 IGDCC4 USP20 NYAP1 IBSP PLD4 DYNC2I2 SLC67A2 FGFR3 EDEM2 RBM34 CEP170B ANKRD42 CYP4F11 ZNF385D SSBP3 SNX17 BTN2A2 NEU4 ARHGEF11 ACADVL PCNT ZNF473 BHLHE40 CALCRL ACCSL DDC ALS2CL HLA-DOA LRP1B ZNF816 NEDD4 DSP RIC8A ENTPD4 GSTCD CCDC61 CCDC122 PTK2B PCP2 USP54 RNF103 ADRA2C UBR1 QRICH2 SUN1 CNST H1-1 PM20D2 ATG4D RTBDN USP16 LAT HPS6 CALU SZT2 NCR1 ANK3 SLC36A1 KLHL42 EDNRB CPSF1 CRYBA2 OC90 SOX6 LRRC36 SPTBN5 ZC3H18 MIPEP XRN1 TRIM65 RBSN ZSCAN20 ANKRD13A PTPN6 CECR2 FAT1 INPP5K MFSD6L TIGAR ZNF208 CD163 ZNF638 ZNF696 ICE1 OR10W1 SDCCAG8 ZC3H6 CFAP91 GAA CYP4A11 ARMCX4 RGSL1 TAF1C LRRK1 CELSR3 EEF2K STARD5 LRP5 CFAP77 SPG7 FNDC1 XRCC3 FMNL2 DNAI3 SYNE1 KRT1 HRCT1 KPRP PLD1 SYNC C15orf61 TBC1D17 PPP4R4 KLK5 MX2 NBPF12 UBXN11 PRDM6 VRK2 SMAD1 CALD1 ALPP CEL NUP93 MRE11 ANXA11 C21orf58 OR51B4 SERHL2 OR4C15 DNAH6 SLC5A3 ADAD2 LATS2 GPM6B FBXO10 SEMA3A LRATD2 CUL2 ANKRD12 ZNF329 KDM3A GPR108 SRRM5 CIAO3 CARD6 TDRD15 FRMD4A ABCC3 ARHGAP22 FAM107A DAAM2
Column: Table1.XLSX-SNP-GeneName
Caption: Click here for additional data file

Genes (142): DCP1A TEX11 GUCD1 CYB5R2 BPTF LMNTD2 CNDP1 GOLGB1 PLEKHN1 NEFH TRAK1 KIAA0040 ESCO1 ASB10 CLEC7A LPO ALS2CL OXA1L ITPRID2 MMP8 RECQL5 SPATA31C1 PP2D1 IST1 DNAH2 OR2T35 STAU1 PHGR1 ATN1 CIB1 RTKN2 NEDD1 HBP1 ELAC2 APOA2 NXF1 GCA ZNF557 REC8 PPRC1 DUSP18 TBX20 TMEM25 FRMPD3 ABHD17A KCNN3 NKX3-2 GFI1 MAD1L1 AQP12A KRT4 TNRC18 SAMD4A PRICKLE4 CHRNB3 ZNF419 CD226 RIC8A ANXA7 ACIN1 CCDC66 DNAI7 NDUFB7 ATP2C2 KDM5A PFKM XRRA1 IL31RA LRTM1 MANEA TTC16 NCOR2 ZSWIM4 GOLGA6L2 TMEM191B BCR RBBP6 ART5 WFIKKN1 KDSR NRAP IL6ST PCCA ARID1A MYL5 RP1 BAHD1 TRAM2 OR13J1 SNRPC HOXD9 KIZ TXNDC5 MUC22 TBP RTTN TNS1 PRDM4 HEG1 NALF1 BAIAP2 CASQ2 TRIOBP STPG1 HRNR SLC26A11 MED15 VSIG2 SGK2 GAA ADRA2B MROH8 RAB3IP RBFOX1 KRT10 NT5DC4 ZNF433 METTL27 ZAN DARS1 DZANK1 PPIP5K2 ZNF3 PKP3 SEC24A ECT2L FLVCR2 CYP4Z1 ACTR3C CBR4 CC2D2B MEAK7 M6PR PRAG1 NPEPPS LFNG ZNF600 SAAL1 ZNF316 CIMIP2B FREM1 KALRN
Column: Table1.XLSX-InDel-GeneName
Caption: Click here for additional data file

Paper: PMC9500528
